Paper: PMC7048929
Source: Rummagene, which extracts columns of genes from supplementary tables. Genes are given as human symbols even where the study used another organism, and not in the table's order.

Column: 41598_2020_60589_MOESM1_ESM.docx-0-Approved_Symbol
Caption: ciliopathies, but not (yet) present in our initial list of candidate genes (Supplementary Table **S1**)  Supplementary Information
Genes (148): ACVR2B, AK7, AMN, ANKS3, ANKS6, AP1B1, ARL17A, ARL17B, ARL2BP, ATMIN, BBS1, BBS2, BBS4, BICC1, BOK, CC2D2A, CCDC39, CCDC40, CCNO, CEP290, CERS1, CFAP298, CFAP52, CFAP53, CFAP54, CFC1, CFC1B, CIROZ, CITED2, CRELD1, DAND5, DCTN5, DEMA1, DLL1, DNAAF1, DNAAF11, DNAAF19, DNAAF2, DNAAF3, DNAAF4, DNAAF5, DNAAF6, DNAH11, DNAH5, DNAH6, DNAH9, DNAI1, DNAI2, DNAJB13, DNAL1, DPCD, DRC1, DRC2, DRC3, DRC4, DTYMK, EPB41L5, FGF10, FOXH1, FOXJ1, FOXL2, GALNT11, GATA4, GDF1, HES7, HM13, HYDIN, IFT122, IFT140, IFT27, IFT74, IFT88, IHH, INVS, ITIH5, KANSL1, KIF3A, LEFTY1, LEFTY2, LRRC37A, LRRC37A2, LZTFL1, MAP2, MBD4, MCIDAS, MED13L, MEGF8, MGAT1, MGRN1, MKS1, MMP21, MNS1, NEK2, NEK8, NKX2-5, NME7, NME8, NODAL, NOTCH1, NOTCH2, NOTO, NPHP3, NPHP4, NSF, NUP188, ODAD1, ODAD2, ODAD3, ODAD4, OFD1, PAX8, PCSK5, PCSK6, PIERCE1, PITX2, PKD1L1, PKD2, PLXND1, POLB, PSKH1, RFX3, ROCK2, RPGR, RPGRIP1L, RSPH1, RSPH3, RSPH4A, RSPH9, SESN1, SH3PXD2A, SHH, SHROOM3, SLIT2, SMAD2, SPAG1, SPEF2, STH, TBC1D32, TBXT, TGFBR2, TGIF1, TMEM67, TRAPPC10, TTC8, UVRAG, WDR62, ZIC3, ZMYND10

Column: 41598_2020_60589_MOESM1_ESM.docx-0-Ensembl_Gene_ID
Caption: ciliopathies, but not (yet) present in our initial list of candidate genes (Supplementary Table **S1**)  Supplementary Information
Genes (134): ACVR2B, AK7, AMN, ANKS3, ANKS6, AP1B1, ARL2BP, ATMIN, BBS1, BBS2, BBS4, BICC1, CC2D2A, CCDC40, CCNO, CEP290, CERS1, CFAP298, CFAP52, CFAP53, CFC1, CITED2, CRELD1, DAND5, DCTN5, DNAAF1, DNAAF11, DNAAF2, DNAAF3, DNAAF4, DNAAF5, DNAAF6, DNAH11, DNAH5, DNAH6, DNAH9, DNAI1, DNAI2, DNAJB13, DNAL1, DPCD, DRC1, DRC2, DRC4, DTYMK, EPB41L5, FAM187A, FGF10, FOXH1, FOXJ1, FOXL2, GALNT11, GATA4, HES7, HM13, HYDIN, IFT122, IFT140, IFT27, IFT74, IFT88, IHH, INVS, ITIH5, KANSL1, KIF3A, LEFTY1, LEFTY2, LRRC37A, LRRC37A2, LZTFL1, MAP2, MBD4, MCIDAS, MED13L, MEGF8, MGAT1, MGRN1, MKS1, MMP21, MNS1, NEK2, NEK8, NKX2-5, NME7, NME8, NODAL, NOTCH1, NOTCH2, NPHP3, NPHP4, NSF, NUP188, ODAD1, ODAD2, ODAD3, ODAD4, OFD1, PAX8, PCSK5, PCSK6, PIERCE1, PITX2, PKD1L1, PKD2, PLXND1, POLB, PSKH1, RFX3, ROCK2, RPGR, RPGRIP1L, RSPH1, RSPH3, RSPH4A, RSPH9, SESN1, SHH, SHROOM3, SLIT2, SMAD2, SPAG1, SPEF2, STH, TBC1D32, TGFBR2, TGIF1, TMEM67, TRAPPC10, TTC8, UVRAG, WDR62, ZIC3, ZMYND10

Column: 41598_2020_60589_MOESM1_ESM.docx-2-Gene
Caption: ciliopathies, but not (yet) present in our initial list of candidate genes (Supplementary Table **S1**)  Supplementary Information
Genes (6): DNAAF11, KIF13B, PKD1, PLXND1, SPEF2, WDR62
